Paper: PMC10309992
Source: Rummagene, which extracts columns of genes from supplementary tables. Genes are given as human symbols even where the study used another organism, and not in the table's order.

Column: pone.0285804.pdf-4-Gene
Genes (10): COX5B, ERBB3, FOXM1, KIT, MCM4, MLANA, NME1, SLC7A5, TOP2A, TPX2

Column: pone.0285804.pdf-4-Gene_1
Genes (7): ACTG2, CCL19, DCN, FOS, GREM1, MYL9, SOCS3

Column: pone.0285804.pdf-6-Gene
Genes (23): ADH1A, ARG1, CALML3, CCL19, CPA3, DCN, EGFR, ESRP2, FBLN2, FGFR2, GPT, GRB7, GRHL2, HDC, HSD11B1, KRT17, LAMA2, MS4A2, PLEKHM1, PTGER3, SERPINB5, SPINT2, TNS4

Column: pone.0285804.pdf-6-Gene_1
Genes (23): AXL, CCR4, CD40LG, CDKN1A, CMKLR1, FLT3, FMOD, FZD4, IL15RA, ITPR3, JAG1, JUP, LAMB3, LAMC2, LOX, MAPK13, MUC1, NT5E, PDCD1LG2, PDGFRA, PTCH2, PTGER4, SPINT1

Column: pone.0285804.pdf-6-Gene_2
Genes (23): AURKA, AURKB, BLM, BRIP1, BUB1, BUB1B, BYSL, CDC25A, CDK1, DLL3, EME1, EXO1, GTSE1, KIF20A, NUF2, PCLAF, RFC3, SMO, TIMELESS, TOP2A, TPX2, UBE2C, UBE2T

Column: pone.0285804.pdf-6-Gene_3
Genes (20): BIRC5, CACYBP, CCNB1, CCNB2, CCNE1, CDCA5, CHEK2, CLSPN, DTL, E2F1, FEN1, HJURP, KIF2C, KPNA2, LMNB1, MCM4, NME1, PLK1, RRM2, XRCC2

Column: pone.0285804.pdf-8-mRNA
Genes (25): ARG1, CCR4, CD40LG, CDKN1A, CMKLR1, DTL, EGFR, ESRP2, FGFR2, FLT3, FZD4, GRHL2, HDC, HSD11B1, LAMA2, LAMC2, MAPK13, NME1, PCLAF, PDCD1LG2, PDGFRA, PTGER4, RFC3, TNS4, XRCC2
